Paper: PMC10709863
Source: Rummagene, which extracts columns of genes from supplementary tables. Genes are given as human symbols even where the study used another organism, and not in the table's order.

Column: 13054_2023_4689_MOESM4_ESM.docx-6-Unnamed_1; 13054_2023_Article_4689.nxml--Biomarkers_pg_mL
Caption: genes that were differentially expressed between septic shock cases and controls. A total of 8**4**  Additional file 4. Supplemental Tables
Genes (9): ICAM1 SERPINE1 CXCL8 IL10 IL6 IL4 TFPI SELP TREM1

Column: 13054_2023_4689_MOESM3_ESM.csv--Unnamed_0
Caption: expressed between septic shock cases and controls. A total of 840 DEGs were identified: 5**3**  Additional file 3. List of Differentially Expressed Genes Downregulated in Septic Shock Cases compared to Controls
Genes (236): CLCN4 PTGDR ALDH5A1 RAVER2 ZNF469 CPM GPR68 KATNBL1 CIITA ACO1 PXDC1 AHNAK2 GSE1 MYOM2 SYT2 E2F5 DZIP1L HDAC9 GPR55 RUFY3 PCDH9 FSD1 ADGRG5 SLC5A9 TAGLN RAPGEF5 TOGARAM2 PARP15 RLN3 DGLUCY IRS1 TEAD2 SNX25 MPEG1 ZNF608 PHETA1 CD200 SMPD3 RBP7 CD244 IGLL5 TJP2 TMEM255A TTYH2 SPON2 URB2 RNASE6 FCRLA SLC29A1 KLRD1 RNF144A KRT1 ZNF683 SDR42E2 AIF1L TTC21A RHEX ENPP5 KIF27 CDK5R1 OLFML2A SERPINF1 MTSS1 MLH3 CPVL ABCB4 MTMR11 TMEM268 LPL PRG3 CD1C PTPRO INHBB GPR20 SIGLEC16 LGALS3 DUSP6 EBF1 CORO2B MMP23B BMP3 FGD6 ZNF527 ZNF418 MYCL CNR2 RALGPS2 TTC9 KLF11 MFGE8 MAP3K7CL SRRM5 PNOC DENND6B AHR FAM221A THG1L THRB INSR SH2D1B SIK1 GPBAR1 PDK4 KIT CPED1 RIN2 ZBTB16 DBNDD1 NEDD9 HROB PXDN HS3ST1 FADS3 KLF8 PWWP2B CD1E PLD4 FCGBP SOX4 HVCN1 PEG10 SRGAP2 TPM2 PNPLA7 GNLY PLVAP SLC4A8 TRAF5 EPCAM SH3BP4 TMEM252 MRPS2 SAMD4A FLT1 EIF3CL CRYBG3 ADSS1 VAV2 BCL11A VPREB3 ADA2 TNFSF4 SASH1 NLRP1 ZSCAN12 TRIM16 N4BP3 IRF8 PPP1R12B BLNK RPP40 TNFSF8 TCL1A CD180 SH3TC1 SAMD3 KIR3DL1 MEGF6 CLMB SHMT1 MS4A14 BEND4 AFAP1L2 CD1D ARHGEF10L ZNF354B TMT1A NIBAN3 CLIC3 PHOSPHO1 KLHL14 ABI3 FCRL2 SLC7A8 PLEKHA1 RGL3 VWA8 KCTD15 SPP1 JADE2 EOMES STRBP C15orf61 CD1A CARMIL1 SORD LIPA BCL2L2 GUCY2D ST3GAL5 PNPT1 DEXI FN1 KLRC2 PID1 TRAF4 ADCK1 MMP17 ABHD6 PF4V1 DGKH RGS12 ZFP82 QRSL1 FCMR SLC9A7 PHGR1 ARHGEF19 SDK1 KLRF1 CD86 COL9A2 TREX1 NFATC4 EPX OTX1 ALOX15B BTLA SYT17 TRIB2 PPM1K MS4A2 KLRC1 FOLR2 PPARGC1B ATOH8 CAMK2D PTK7 GPR153 PRKDC FGD2 ADGRD1 PPFIA4 HBG1 SRGAP1 DES

Column: 13054_2023_4689_MOESM6_ESM.csv--Unnamed_0
Caption: as comparison groups, we performed differential gene expression analysis and found a total of 248**6**  Additional file 6. List of Differentially Expressed Genes Downregulated in Subclass 1 compared to Subclass 2
Genes (881): PLEKHA1 ZNF248 GRAMD2B YPEL1 CMSS1 ATM ITPR1 JAKMIP1 TEF ST6GALNAC6 CACNB3 ABTB3 IPO5 DOCK9 KCNC3 TGFBI THEMIS ITPR3 AK5 PDCD4 ZNF354B SMAD3 CDCP2 UBE2E2 MTCL2 BICD1 SLC41A1 AHDC1 ICAM2 TBC1D9 BCL9L IKZF3 B3GNT3 HVCN1 PRKDC BMERB1 FBLN2 SLC25A42 EEF1A1 CBLB TRIB2 EXOSC8 ITFG2 DDHD2 TP53 EID2B MTMR8 ST3GAL5 PRKX DPEP3 GNB1L XCL2 SCN4A TTC39C PRR4 GNGT2 PCSK5 LPAR5 CIITA PROC ZNF121 ANKRD16 HDHD5 P2RY10 DPH1 GNPDA2 UBA2 PSMG4 SLC38A1 BCL7C WNT10A ANKRD36B TPCN1 IL27RA KLRG1 RBM4 NELL2 BTLA DLG3 PRKAG2 TMIGD2 TNIK TIAM1 EARS2 CLYBL ATR GDAP1L1 CARMIL2 BLNK RSAD1 PARP16 SERINC5 BCL11B ST3GAL3 APOLD1 PPP1R13L FBXO4 PI16 TAMM41 N4BP3 SLC2A9 PDE6B KLRF1 RFX7 ICOSLG NARS2 TRABD2A EIF3E BACH2 KLF8 TSPAN13 TC2N TMEM120B FBXO41 TMEM74B PCID2 QRSL1 ZBTB1 FCER2 DHRS3 CD3D CD6 CD86 IMMP2L ATP8B2 URGCP GSE1 EIF2D NLRC3 NR1D2 SLC4A7 TTC9 GAL3ST4 CHIC1 TYW3 L3HYPDH ATF7IP2 ZNF532 CD4 MCC TMEM8B SLC4A8 CCNB1IP1 CFAP44 WARS2 ZNF566 CXXC5 GATA3 FAM3C ABLIM1 GZMA ZNF529 ZNF793 PIGP SLC16A10 UPK2 RNF157 GPR174 FCRLA NCALD ZNF525 RORC PMEPA1 NOP58 XYLT1 ADGRD1 FAAH2 TIGIT ALS2CL QPCTL TFB1M WWOX EFHC1 BIRC3 TARBP1 PGAP3 RPGRIP1 PODXL RUNX3 DBP BCKDHB SOCS2 KCNJ6 POLR1C CCDC50 TSPAN18 PROX2 MS4A1 RPS6KA5 IFT38 CUZD1 CD40 ADCY10 BOD1 DIPK1A ANKS6 CLEC17A DBNDD1 FGF22 ARSK OVGP1 C12orf42 GCNT4 ARHGAP32 FMNL3 TSPYL5 JMY NSA2 SUSD4 HPX TMEM201 TARS3 KLF12 RTN1 THUMPD2 ZMYND19 UNC5CL ZNF831 STARD9 PRKACB SRFBP1 MTERF4 CD40LG CEP85L PHC1 SLFN12L SPOCK2 NCR3 UBE3D AOC3 USP28 TRIM65 IL24 NCOR2 CD5 PLXNA2 PUM3 DDX31 BMF PIERCE1 ZNF416 SGK1 RFTN1 ACVR2B RHPN1 PNOC CD83 RUFY3 NOB1 NT5E PSMA1 ANKRD36 TRMT11 CARMIL1 TMEM25 FCGR2B TCF7 ASCL5 OTUD3 SLC41A3 CARD11 TMEM243 DNAJB5 TRAF5 PTP4A3 LIMD1 VIPR1 PTGER4 H1-3 POGLUT1 ZNF74 OXNAD1 FOXP3 CD180 OSBPL10 ANGEL1 THADA PPP3CC SNX29 BCAS1 LDLRAP1 ATP1B1 RNF144A BCL11A EPHX2 ADA MAGEE1 FAM135A CA6 ELOVL4 NAB2 AOC2 RRAS2 LFNG IDUA NPR2 UST THG1L SEMA4F CHN2 ZNF577 ZNHIT6 DPH6 SLC25A15 ZNF473 TBC1D4 ADTRP EXOSC7 GRAMD1C SLC38A6 HBG2 KPNA5 TAGLN CD28 EPHA4 GRAPL FAM167B PDE6C TULP4 HIP1R HSF2 RGS12 CDC25B SSBP2 ULK3 TNFRSF25 EIF2AK3 EXOSC2 SPIN3 WDPCP KIAA1671 LRRC27 SERGEF SBK1 NFATC2 CREB3L4 METTL8 CPNE7 COL19A1 DPP4 ID3 KIF27 EVL MRNIP ZNF331 IKZF2 HORMAD1 MLLT3 NMUR1 ZFP82 STRBP WDR54 E2F5 KLRD1 PAIP2B DTX3 THEM5 CLEC1A SLC39A10 RCAN3 DUSP7 CDK6 DISP1 CHGA CACNB1 HADH SCARB1 CCL28 SARM1 PRKCH SCFD2 NLRP1 ASIC1 RWDD2A ENTR1 FITM2 C5orf63 CLMB FUT8 KLHL14 SLC47A2 MATK ARL10 IL23A C3orf18 AHI1 HS3ST1 ESF1 SLC22A5 PKIG ADGRG5 IL2RB ITGA4 ZNF678 URB1 SEMA6A UBASH3A CBX7 CLEC2D JAKMIP2 ZNF135 FTO BRIX1 GPC2 GIMAP7 STK39 MDFIC CD200 GARRE1 ICOS MSI2 FN1 SOX4 PRPF40B SRSF12 FUT2 GPR150 TRAF3 KANK3 AKAP1 ARK2C IMPDH2 ZBTB42 FCMR CMTM8 ICA1L MPHOSPH9 CRTC3 ATP2B1 XPO4 DHRS11 IGSF9B CHI3L2 AMIGO1 ITIH1 SARDH ZBTB5 EFCAB13 VSIG1 CERS6 HAPLN3 CBX8 BIN1 MAML2 MGMT KNDC1 SYTL2 CD244 CHCHD6 MAMSTR POLR1F SUCLG2 IFFO2 GCFC2 GRAP WDR4 SLC17A9 ZBTB25 ZNF202 GPRASP3 CACNA1H ADGRE3 MYO1E CCDC138 NOL9 SLC9B2 HABP4 ACVR2A RPL5 WDR75 SDR42E1 MCCC2 PLCH2 THBS4 TCL1A GOLPH3L RPL10 SNX22 PAX5 HDAC9 TCTN3 CENPV RNFT2 ZNF667 TMT1A TSSK3 KCNQ5 ZNF681 HIBADH LDHB PTER CEP290 SDK2 CNKSR2 KLHDC1 LZTFL1 NPTX1 SYNGAP1 IGFBP4 SCML4 SLC9A7 SFXN2 SHISAL2A OSBPL3 AUTS2 NPM1 AKR1B1 ABCB4 BDH1 TMEM156 AAMDC CD3G SUN1 HMGN3 DNAJC30 ITK ARHGAP22 LLGL2 IL7R POLH TTC12 TASP1 MAN1C1 GPR25 KCNG1 ZIK1 MTSS1 C1orf159 TXK THOC1 RASA3 CERKL DCHS1 DBH SLAMF1 PCBP4 GSDMB CDHR3 CDC14A NAA25 WDR77 ENDOV SULF2 DAPK1 FOXO1 HGH1 HACD3 MLH3 ZNF354C COMMD10 ANKRD26 SYT17 PPARGC1B ZXDB FBXO21 TESPA1 PIK3C2B PARP15 AFF3 KICS2 NUDT13 NIPSNAP3B ZC4H2 NSMF CD247 RUSF1 MICAL3 ATP10A ZNF853 TNFRSF18 CRTAM KLHL25 TUBGCP5 RBM19 PASK ACTR5 ACBD6 JADE2 CDC42BPG CBY1 MIX23 PTRH2 LYRM4 ZFTA USP46 GGA2 ATP8B1 DENND11 THEM6 SLC37A2 INPP5E LDAH EEF2K NIPA1 PYHIN1 TMSB15B ZNF837 TIPE1 CASK MEF2C UMODL1 DTX1 RPUSD4 VAV2 EDAR CELSR1 PCED1B GEMIN6 TCTN1 ZNF30 SAMD3 ULK2 ANKRD36C MECR TIGD3 TDRD3 HRK ETS1 KMO CORO2B NIBAN3 SKAP1 GDF11 ANK3 LBH STMN3 PAOX ZC3H8 NEU3 SMYD4 PDE9A GIMAP5 ZNF287 NOG CAMKMT ADAMTS10 GIPC1 COLQ TSNARE1 DDX10 TULP3 MFSD6 ZNF275 NOPCHAP1 MYBL1 CCR4 SNX25 MRM1 HNRNPA1L2 COQ10A ZC3H12D MAP4K1 PLPP1 SH3YL1 PDE3B RALGPS2 CEP78 MKRN2OS NIFK DNPEP ENOSF1 TMIE GOLGA8A HCN2 ZAP70 PRAG1 GSPT2 PEBP1 FXN NOL4L PIGL PPIAL4G SPICE1 SLC16A7 SMS CAMK4 TTYH2 RNASEH2B AHNAK2 NEMP1 ZFAND1 PKN2 CD72 TRAT1 LCK GLMN PMS1 ZNF66 GCM1 LCMT2 PRMT6 NAAA SYNPO MIMS1 PITPNM2 TTC24 ESRP2 UBAP1L TFAP4 ENTPD6 DEXI KLHL23 AMY2B DPF3 TOX MBNL1 EPHB6 THNSL1 ZNF783 GPT CD96 RPL22 ZNF835 BANK1 ZDHHC23 SPIN2B CD7 CD3E CAMK2D PLCG1 PTPN4 GRM2 SIDT1 IL2RA FYN CATSPERB KDM2B KLRC1 SORBS3 EBF1 ITM2A SETBP1 CRTAP PLEKHF1 DDR1 PKIA ISOC1 PZP ZNF69 TTC27 MSANTD2 SAAL1 PPL KLHL29 CEP72 IQCN EEIG1 FAM117B DGKE DACT1 GGT7 INPP4B ST6GAL1 DNAJC10 GALNT12 PALB2 MPRIP CD2 ADGRV1 ZNF827 LY9 ADAT2 CD79B SEMA3G MIDEAS CFL2 CD22 KLRB1 SNPH ZCCHC7 POLR1E MYC RTKN2 RUNX2 OCIAD2 TRAF4 SIT1 CASS4 NUP35 BCL2 ZNF395 GPRC5B RTKN TCEA3 ABHD6 AGMO KCNMB4 PCNX2 CCDC191 TPD52 NOP53 NDUFAF4 OAF TRMT61B OXCT1 CD160 MIPEP HMCES SIRPG PNPLA7 GLS2 AGBL3 WDR43 LEF1 PRDM11 NHERF4 ZNF563 LARGE2 MAP3K14 CCDC88C CR2 A2M SCLT1 EXOG SPAG1 CD52 SMYD2 MCUB CYB561A3 AQP3 KLHL3 PLEKHG4 PPP1R16B SCMH1 MTR KHDRBS2 SLC25A26 CNR2 SH2D1B CABP4 TOP6BL UTP20 EEFSEC ZNF141 COQ4 MRTFB GATM BICDL1 VPREB3 OTX1 IL11RA ZZZ3 IFT172 ANKRD46 ARL4C GEMIN8 EPHA1 AGPAT5 ZDHHC14 BCL7A SYNE2 ELP2 DOCK10 ZNF418 GPA33 ECT2L MKS1 THEM4 ADK RASGRP1 TNFRSF4 APBB1 ZNF91 KHK FAM43A CXCR5 IGLL5 WNT3 GPSM1 LPIN1 PDE7A DDHD1 NMT2 TRIM45 SMARCAD1 ALDH8A1 LRRC69 CARNS1 GOLGA7B TRIM16 POLR3E

Column: 13054_2023_4689_MOESM5_ESM.csv--Unnamed_0
Caption: two septic shock subclasses, Subclass 1 (n = 21) and Subclass 2 (n = 2**5**)  Additional file 5. List of Differentially Expressed Genes Upregulated in Subclass 1compared to Subclass 2
Genes (1061): CAPNS1 VPS54 PTGES FAM217B S100A6 DPY19L3 PNPLA1 NEDD4 SNX12 RNF17 CCDC47 TTC38 ALOX5 GPAA1 GAS7 DDAH2 SRA1 PTPRT SIRT5 GPC3 ROBO2 FCER1G KL TINF2 CASZ1 POMP VNN1 PIR CAPZB ARHGDIA SIL1 CSF1 SKAP2 NKAIN1 GBA1 GCH1 GSTO1 LMTK3 GRPEL1 LGALS1 SLC22A10 SELPLG SOCS3 C19orf47 MSRB3 GAPDH VTI1B RBM11 PKP2 FADS2 PLK3 ZNF613 UBL5 SIGLEC9 MAP1LC3A IFNAR1 SLCO2B1 CMPK2 PRSS36 ERI1 MTHFD2 IL1RN SEMA4A SLK IL27 CAPN1 MRPL28 RHBDF2 ELANE TOR4A VAT1 LILRA5 NLRP12 LCN2 MS4A4A FRAS1 GRAMD1A ACTR3 SLC26A8 UBE2J1 TMEM255B SERPINB8 FAM110B ANXA1 ZC3H12A LGALS8 PRUNE2 CHDH VSIG10L FES TRPV2 NDRG1 CATSPERD GOLGA8Q SYN2 YWHAG CCNA1 LIM2 SAMD5 EPDR1 ROMO1 IDNK G6PD ST3GAL4 FBN1 GADD45A C1orf162 KLF5 TCN1 ADAMTS12 CNN2 KIAA0930 CLDN10 TALDO1 RAB20 FAM89A B3GNT8 STYXL1 ADGRD2 AIG1 GJB6 EML2 CEACAM21 STOML1 LRRC4C SGCZ GPANK1 IQGAP3 GFOD2 DEGS1 FIG4 LCP1 SIRPA CHMP2B CCND3 USP18 OSCAR PRICKLE4 PGM2L1 UPP2 PRDX5 MPZ PRDM6 ARRB2 AGL ARSD SMPDL3A ZNF536 INSIG2 BASP1 ATG4A SEMA6B ATL3 CCDC34 RAB31 TXN NR2E1 SH3GLB1 MIDN STOM GSDMD PAG1 OPLAH IMPA2 CKAP4 MAGIX SOX5 LIN7A ATP11B SACK1F CYB5R3 LAMA1 SNX18 SQOR EHBP1L1 GBA3 PGD TMEM64 UPB1 EHD1 JOSD2 SAMSN1 MPDZ HRH1 DOK3 SMAD1 FURIN YIPF1 UGP2 ALPL PRDX6 FGR TBC1D10B PAM SHROOM4 NBEAL2 QTMAN PPA2 CLINT1 NFIL3 RNF152 GRIK2 LYRM1 WSB2 TWIST2 RNF10 PLSCR1 MED16 AP3B2 TOR1AIP1 ABCG8 RNF141 LRP1B FAM177A1 INAVA SLC40A1 PHTF1 SERPINA1 PGK1 COL1A1 ITGAM CTSG MLLT1 PRKAA1 BAZ1A CAPG ARMC7 CPEB4 MLKL ATP6V1C1 ENPP4 B4GALT4 SCCPDH ZFP36 FAM216B HIGD1A METRNL ADCY3 MMGT1 EMP1 CTSA GTPBP1 CDKN2C NALCN HHEX OSTF1 GALNT2 RAB3IL1 SNRNP27 MAPK14 GNG5 DENND2C FLOT1 MARCKS EPAS1 DCPS CPNE5 LHFPL6 CAMSAP3 HSD3B7 MOGAT1 CHCHD7 HS3ST4 FPR1 BMX LAMA2 RANBP17 CHSY1 SIGLEC1 HPD SUSD1 PSMD6 ENPP2 LYPLA2 FBXO9 LAMP1 VIM SLC25A28 BEND7 SLC1A3 PDGFC TOR1A DYTN OAT ACVR1B MXD3 KIF14 DMD ADGRG3 PHACTR3 CORO2A ADGRG7 RBMS1 ARHGAP29 CHP1 INAFM1 SLC51A HS3ST3A1 MTRR SERPINB2 MSMO1 ARLN MFF ARPC1B RRBP1 HTATIP2 JPT1 CCDC22 VPS9D1 CDC42EP4 TOR1B UGCG DYNLT1 COPA CADPS OTULINL B4GALT5 ARPC1A LRP10 RNF182 GPC5 CST7 PTPN1 NRAS LIMS1 OXER1 TPM3 ARID5A PTPN3 ZDHHC3 CTSL GYG1 CLSTN3 RSAD2 TAF13 PRTN3 TNFRSF10D NDST2 HS6ST3 ECPAS ARNT2 SPMIP8 PTPN22 SLC16A9 NDUFAF1 NRG3 TADA3 SLC39A8 ENTPD7 CAP1 POR UNC5A HBEGF DRAM1 MMP8 TMEM120A IL1R2 SLC4A1AP ZNF366 SDHAF3 NPAS3 ANXA10 UBA6 NKG7 GRIN2A C2CD4B NR5A2 DSCAM ANO4 F8 APMAP RHOU RIT1 DYNLT5 ITIH5 PYGL MYL12A CNGA4 CAST TOLLIP PCOLCE2 IL1RAPL1 ZNF438 NLRC4 UBC RIN3 CARD6 LCN8 GALNT13 TEAD3 TXNDC2 CFTR ATP8B4 SYCP2 ZUP1 E2F2 AOC1 MED20 TTC8 BPI LAMB3 RGS22 MYL6 TMT1B ORAI2 MSRB1 ACTR2 GSN HIP1 GLTP KBTBD7 S1PR1 NDUFB9 APOL1 ALCAM GSR PLP2 PKM SEC24A FUT9 DYNC2LI1 RFXANK PSMB3 S100A2 PSMD1 METTL9 AGPAT2 MLXIPL TEX11 GCNT1 DGAT2 DRAP1 ELOC PLEC MON1B CYP1B1 DHCR24 RALB MAP2K6 FBXO6 PTP4A1 SAR1B MIPOL1 CEBPE PIM3 C1orf226 FOSL1 UBAP1 ZNF787 AZIN1 PECR UBE2H SPI1 CALM1 RAC2 TRMT9B SBNO2 VCP CFAP61 EIF1B LIN7C FGF12 CDKN2D DYSF SHROOM3 SMIM24 DHCR7 TBCB ADCY2 MOSPD3 TOPAZ1 FLOT2 SERPINB10 STARD13 S100A8 LBP CSMD2 RFLNB ARHGDIB SIPA1L2 MAPK6 HNRNPLL CGAS GGT1 SLCO4A1 CDH13 PDSS1 VSTM1 TRIM55 PANK3 UNC5C LINGO1 TLN1 KIF3C ALDH3B1 CCDC9 EXOC6 S1PR4 SPRY2 ARMH1 ZDHHC12 PLIN3 ASS1 ZNF319 RBPJ HYDIN TBKBP1 ERLIN2 LGR4 DPP3 DACH1 RIMS2 BCL2A1 IL1RAPL2 PRKD1 RBP5 CLEC4D PGLYRP1 CTDSP1 GPR42 CYB5R2 DHRS9 GSG1L CEBPB LYPD8 NHLRC3 ANO3 ECSCR PDE4A HECW1 SART1 SPRED2 CATSPER1 ATP8B3 EYA4 C19orf84 SMIM20 SEMA3E NRN1 ANXA5 ACAP1 RAB32 CTDP1 NAPRT PADI4 CHMP4C EMILIN2 TRMT6 CYB5R1 SPATC1 ARL8A MEGF10 MANSC1 SRRM3 PTPRR NXT2 STX1A PEF1 ZBTB7C ZNF467 BNIP2 EPHA6 SRP54 RPS6KA1 GABRG3 EBI3 ZC3H3 GTPBP2 GNB2 CTNNA1 SRF LACTB ANAPC15 PARL SPINT2 DNAJC5 TK1 VASP MARCO GTF2H5 FAR1 RANBP9 TICAM1 SEL1L3 FERMT2 FCAR PCDH7 TENM2 ZDHHC2 IL19 CDADC1 FABP2 ZNF282 BLM TRIM27 BCL3 CD44 ERH UBE2S CTSD UNC79 DNAJC13 LIG4 HCLS1 ROGDI SDHC CHMP4B H3-3B XRCC4 RETN TRIB1 P2RX1 ADGRL2 TMEM185B PLD1 FBXW2 EIF4E3 CTNNA3 LAIR1 COX6B2 XCR1 LMO2 FOLH1 SPATS2L RUNX1 DCHS2 ALDOA PCBP1 KLHL1 SORT1 MUC1 LIPM IL1RAP WFDC1 RGS3 PGM1 ADGRL3 STN1 CLEC6A SGTB ANXA3 TPM4 PPP1R18 COL21A1 CACNA1E TRAPPC1 TMED5 CTNNA2 SEPHS2 CSMD3 FERMT3 CDK5RAP2 HELZ2 TLR8 NUCB1 UBQLN2 FAM20C RAB6A KIF1B RBCK1 CCL24 PEAK3 PKD1L2 MERTK GMFG PCMT1 LAMP3 KCNH5 ACER3 PIK3CB ROM1 EMILIN1 GALNT17 MMADHC ADAM15 RAD23B GADD45B EMC2 GCA IGFBP7 VPS35 VAPA HCRTR2 ANO10 CEP55 ARHGEF17 ATP2C2 FSD1L USB1 ACSS2 ABCD1 RCAN1 BST1 CYSTM1 GNS HTR2C SYNGR2 GPC6 PPM1M SH3BP5 PSMB6 RAB27A BEND6 MAP1S ELMO2 RRAGD PLEK2 PPM1N JCAD SLCO4C1 TMEM260 FAM151B QSOX1 GALNT14 TRPM6 TESC PPP4R2 MAFG GRN ANKS1A TDRD7 KCNK2 NANS MFAP3 NELL1 CD177 SEC14L6 COL17A1 HK3 RNASEL SHISA9 STK3 PFDN1 PFKFB2 ZNFX1 ESRRG NAIP HYAL3 COL23A1 NECTIN1 PGAM1 AMPD3 SLC16A3 GRK6 HYAL2 SPP1 SPMIP11 ENY2 C19orf38 RRP12 ASB15 EXOSC4 PIM1 CD164 CYP4F2 STXBP5L MTF1 SNX3 SLC25A24 MPO LMBR1 TIFA UPP1 NCSTN RHBDD2 VAMP4 BATF CYBA CD82 SPTLC2 CDA IL10 POC1A CFH AGTPBP1 KLHL6 S100P HGF NTNG2 DNAH10 ISG15 MSRB2 MCEMP1 TRMT1L LDLR VWA7 PSTPIP2 TEX2 IL22RA2 JAK3 WSB1 ANKRD30A COBL LTF SNX20 CUTC ABCA13 SEC23A PLAA FRRS1 ARHGAP18 ENO1 FFAR3 IGFLR1 MROH6 SLC68A1 CA4 RAP1GAP PTPRG ANKRD22 PCSK9 DHRS13 SHBG GNAI3 DCTN1 RABAC1 LSP1 NMI RGS19 SRPK1 CEMIP2 GYS1 CD59 DNAJC5B PTPN12 CSMD1 PIK3AP1 TRHDE TK2 DR1 KPNA4 SREBF2 TMEM11 ZKSCAN7 WBP2 CMBL BCAP31 STXBP2 PNPLA6 EMB CNIH4 S100A12 AKR1C1 ENOX1 COXFA4 GMFB PRDX3 PROK2 HSPA5 AMOTL1 ADM2 MGAT4C NMNAT2 COL14A1 ME2 BSND RIMS1 TFDP1 HPRT1 ICA1 ATP6V0D1 GRIN2B NAPA TIPARP IGFBP2 MAPRE1 FEM1C ACTG1 SLC25A40 NCKAP1L UBE2L3 GCLM ADAMTS3 UBA1 FBXO34 PPFIA2 CHMP2A CMTM4 PLAC1 FBXL4 ERLIN1 KCNH1 S100A9 SUOX FAM114A2 KSR1 ANXA11 AZI2 ARPC5 OSGIN1 ERG SESN2 RTN4 PLBD1 NATD1 ADGRE1 PGLYRP2 CYBC1 CLU GADD45G RALYL LNPK FOXN2 SVIP ADD3 HCK TDRD9 OLFM4 SFXN1 GXYLT2 CNTN1 ABHD17C GCKR ATOSB ACTB SLC2A3 ADGB ZDHHC19 PLS1 COL28A1 PFKFB3 PLEKHM1 GRHL3 SULT6B1 GPR176 CCDC126 TRIM71 CNTN4 SCPEP1 TSPO TNFSF13B PRKAR2A GALNT3 TMEM167A RGL1 SEC23B MAP1LC3B NOL7 PLCXD3 NINJ2 PDLIM5 PGM2 GPD2 ATP9A LDHA NCOA7 MMP9 MR1 RNF215 SERINC2 PRSS27 ALAS1 C7 FIBP SCN8A NRXN3 F12 TP53I11 NTSR1 TRPS1 ANKRD34B SYNE1 SYT11 TRIO OSM PROSER1 PCDH11X GPR160 HS3ST3B1 FRMPD4 ADAM9 RAB19 PAX3 OTUD1 RHOG CCDC158 GOLGA1 ACSL3 ELAVL4 TUBA1A PFN1 MATCAP1 LTB4R BCKDK MYOF PTK6 HLX LRPAP1 SVOPL GCSAML FAR2 GK5 HCFC1R1 AGBL1 CACNA2D1 PAF1 KLF14 MVB12B CPNE3 TFF3 ACTR1A PLAC8 CD55 PPP1R3B RSBN1 PML ALOX5AP VAMP3 SH2D4B ELOB ADAMTSL1 IDI1 WSCD1 AGFG1 LIPC ARL11 SLC28A3 CDC37 JMJD6 TPST2 IFI27 MMP27 PEAK1 MYO10 NUDT19 DBNL CASP7 ANKRD55 NDST1 PLPBP TBC1D8 TSG101 CD63 PDE4D ADAMTSL3 EIF4G3 LAP3 IFI35 ATP1B2 YWHAH KIAA1217 SERPINB1 CHST2 YIPF5 FLNB RBFOX1 HIPK2 DKK2 YAP1 NFIB DPP10 MVP SHISA5 PPP1R10 TMEM179 GPI CRLS1 SVEP1 GBE1 PCYT1A PPP1R3A

Column: 13054_2023_4689_MOESM2_ESM.csv--Unnamed_0
Caption: [11] an ancillary to the heart and lung failure-pediatric insulin titration trial (HALF-PINT) (ref **2**)  Additional file 2. List of Differentially Expressed Genes Upregulated in Septic Shock Cases compared to Controls
Genes (422): GBP5 CR1L ANKRD22 EMC2 ATP8B4 MMP9 C3orf70 TSPO EMB GPI PLCD3 EMILIN2 GNA15 PLP2 IQCE TFF3 LNPK NAV3 ANO10 ZDHHC19 GBP6 SERPINB1 ACER3 FAM216B DPY19L3 LDLR PDGFC PCYT1A LIPC ACSS2 ABCA8 TRPM2 ZDHHC12 LDHA GGT5 MAST4 GBA1 CFH MEIS3 SLC7A5 ENPP4 RLBP1 MAGIX GADD45A NUTM2F TRMT6 FHDC1 TDRD9 ZKSCAN7 ACP3 FAM131B ARHGEF17 SCARF1 XKR7 STEAP3 ALOX5AP CEL PLK1 MAP2K6 ANXA3 NECTIN2 ATP8B3 SACK1F SCN8A CTRC ADRA1D MAFF SACK1A LACTB TGM4 ID1 MAPK6 SLC1A2 SCPEP1 UPP2 TNNT1 DYNC2LI1 CYP1B1 CD9 PTPN22 ROM1 PTGER2 ASPG SGTB MMP8 SLC9A1 SGSH TOR4A SFXN1 VNN1 RHOJ HCFC1R1 TNFRSF12A GCLM S100A4 ZC3H12A PI3 GADD45G SLC39A8 PIM3 HPSE NTSR1 HK3 NR6A1 KCNS1 GYG1 IL19 NFASC SLC4A9 TIPARP TTK EHD1 LILRA5 DYNLT5 SLC51A SIGLEC10 MLLT1 CEP55 S100A9 APCDD1 RELN NAIP NATD1 VAT1 MCEMP1 CSF1 LOXL1 SPTA1 NXT2 FLNB KL USB1 KIRREL3 VAMP5 CHRNG SUOX GGT1 ADCY3 C19orf38 MAFG FAM110B ITGA7 CLINT1 PARL FKBPL SPMIP11 FSTL4 TTC8 SMARCD3 AUNIP PDCD1LG2 POR OTUD1 CHMP4C PRDM5 SH3RF1 ANXA1 HGF NRIP3 ELF3 S100A8 PCOLCE2 PHGDH LAIR1 VSIG10L KCNQ4 ICAM1 NLRC4 SPATC1 VWA5A CHAC1 PIM1 ENTPD7 RAB20 SEC24A ZNF438 SLC6A19 FLVCR2 MTRR RAB11FIP5 PRSS27 FCER1G TRERF1 PLAC8 KIF11 VCX ZNF282 TXNDC2 SEMA6B STX1A NECAB1 ALDH1A2 DENND2C RPH3A CTSA CD82 CTSC DRC4 FSD1L DRAM1 TRMT9B NUCB1 DDN CAPN8 DACH1 LAMB3 PHACTR3 ASS1 OIT3 ADGRG7 CYYR1 GJB6 XCR1 GOLGA1 IL10 CD300LD TCN1 COL17A1 QSOX1 KIFC3 TNF SERPINB10 STOM FAT2 ABHD2 CDADC1 IGFLR1 IDNK TP53I11 SLC2A3 HYAL2 GPR42 PGD PGM2 ZBTB47 MMP27 RSPO4 OPLAH PLIN3 RRP12 TIFA SEMA4A DDAH2 ITGB4 MUC1 MPZ CHRNE PKM CST7 DEPDC1 TMTC1 NHLH1 DLC1 SPMIP8 KLF14 CIT CORO2A NEDD4 SDHC TFRC MSRA SLCO4A1 ATP1B2 NECTIN1 MROH6 ADM2 SNX20 SLC2A14 PRSS51 INSL3 B3GNT8 STN1 RHBDD2 TMEM120A MOSPD3 LYPD8 CTCFL RFLNB CMTM4 MTF1 PCP4L1 DYTN CD44 PGLYRP2 MICU1 ATP9A CHRND GAPDH ALPL GDF15 NKG7 ATP2C2 TMC4 ANOS1 TFPI SLC25A40 EPB41L4B DHCR7 ICA1 BATF RHOU FHOD1 TOP2A HBEGF AK4 ZC3H3 FLOT1 LGR4 LCN2 SLAMF7 SESN2 OAT GLTPD2 CARD14 SIGLEC9 EXOSC4 CAPG PPM1M RAB3C AP3B2 ADM FERMT3 FAM20A STXBP2 E2F2 AOC1 GALNT2 ANKRD34B SERPINB2 CCIN GSN NDST2 BMX CD177 AMPD3 KIAA0930 STARD13 SOCS3 NRN1 PNPLA6 CTSD CYB5R1 POTEG IL22RA2 UPB1 HSD3B7 GSTO1 ICAM5 BAIAP2L1 OSCAR RELB H2BC12 RUNDC3B UPK1A LMTK3 OLFM4 DHRS9 C19orf84 ZNF385D FAM89A TRIM55 FAM151B PLB1 RETN PTGES GRHL3 ASPM NAPRT GPX3 MSRB3 CACNA1E CUTC TMEM92 CCM2L SYT11 CAMSAP3 ANLN H2AC16 RAB3A VPS9D1 UNC5A H2BC26 CENPE IFITM10 S100A12 RIPOR3 CKAP4 RSPH4A ADAMTS3 SMPDL3A BCL3 LIPM MS4A4A CD63 VSTM1 CDKN2C EDA CIMIP7 SLC2A1 FFAR3 ALCAM KIF24 G6PD TRPS1 TK1 CLEC4D ST7L MSRB1 F8 ADGRE1 SLPI PAPSS1 CAPN13 GALNT14 DHFR VOPP1 ECSCR GPR137B SLC26A11 FIG4 ATP13A3 BRAT1
